Paper: PMC2747523
Source: Rummagene, which extracts columns of genes from supplementary tables. Genes are given as human symbols even where the study used another organism, and not in the table's order.

Column: v1.xml-Table_I-Unnamed_0
Genes (7): RAET1E, ICAM1, ULBP2, ULBP3, MICA, ULBP1, PVR
